Paper: PMC10210368
Gene lists read by software from the paper's tables and supplementary files (Rummagene). Names were converted to human gene symbols, whatever the organism studied; row order is not kept.

Column: 12859_2023_5344_MOESM3_ESM.xlsx-04_cellMarkers-Unnamed_6
Caption: HCC scRNA-seq data were preprocessed with stringent quality control metrics, and we obtained **3**  Additional file 3: Table S3. Cell markers identified by single-cell sequencing analysis
Genes (1438): A1BG, ABHD17A, ABI3, ABRACL, ACAA1, ACAP2, ACAT1, ACAT2, ACOT9, ACTB, ACTG1, ACTN4, ACTR2, ACTR3, ADA2, ADAM10, ADAM17, ADGRE2, ADGRE5, ADH1A, ADH1B, ADH5, ADI1, ADISSP, ADPGK, AGT, AGXT, AHNAK, AHSA1, AHSG, AIF1, AIG1, AKIRIN2, AKR1C3, ALB, ALDH2, ALDOB, ALKBH7, ALOX5AP, AMBP, ANAPC11, ANG, ANGPTL3, ANGPTL8, ANKRD11, ANKRD12, ANP32B, ANXA1, ANXA2, ANXA5, AP1S2, AP2A1, AP2S1, APLP2, APMAP, APOA1, APOA2, APOB, APOBEC3A, APOC1, APOC2, APOC3, APOE, APOH, APOM, APRT, AREG, ARHGAP30, ARHGAP4, ARHGAP9, ARHGDIA, ARHGDIB, ARID1B, ARID4B, ARID5B, ARL4C, ARL6IP4, ARL6IP5, ARPC1B, ARPC2, ARPC3, ARPC4, ARPC5, ARPC5L, ARRB2, ARRDC2, ASAH1, ASAP1, ASGR1, ASGR2, ATF3, ATF5, ATG3, ATOX1, ATP1A1, ATP2B1, ATP5F1A, ATP5F1B, ATP5F1C, ATP5F1D, ATP5F1E, ATP5IF1, ATP5MC1, ATP5MC2, ATP5MC3, ATP5ME, ATP5MF, ATP5MJ, ATP5MK, ATP5PB, ATP5PD, ATP5PF, ATP5PO, ATP6AP2, ATP6V0B, ATP6V0D1, ATP6V0E1, ATP6V1B2, ATP6V1F, ATP6V1G1, AZGP1, B4GALT5, BACH1, BANF1, BANK1, BASP1, BATF, BCAP31, BCAS2, BCL2, BCL2A1, BCL3, BCL6, BEX3, BHLHE40, BID, BIN2, BIRC2, BIRC3, BLOC1S1, BLOC1S6, BLVRB, BNIP2, BNIP3L, BOD1L1, BORCS7, BRD2, BRI3, BRK1, BSG, BST2, BTG1, BTG2, BTG3, BZW1, C12orf57, C19orf38, C1QA, C1QB, C1QC, C1R, C1S, C1orf162, C1orf54, C2, C3, C4BPB, C5AR1, C8G, C9orf72, CACYBP, CALCOCO2, CALM2, CALM3, CALR, CAP1, CAPNS1, CAPZA1, CAPZA2, CAPZB, CARD16, CASP1, CAST, CAT, CBR1, CCDC167, CCDC88A, CCL3, CCL3L1, CCL4, CCL4L2, CCL5, CCNH, CCNI, CCPG1, CCT3, CCT4, CCT5, CD164, CD2, CD24, CD247, CD27, CD300A, CD300E, CD37, CD3D, CD3E, CD3G, CD4, CD44, CD47, CD48, CD52, CD53, CD55, CD63, CD68, CD69, CD7, CD74, CD79A, CD79B, CD81, CD83, CD86, CD8A, CD99, CDC42, CDC42EP3, CDC42SE1, CDKN1A, CDKN1C, CDKN2A, CDKN2D, CDO1, CDV3, CEBPB, CEBPD, CELF1, CERS2, CERT1, CES1, CFD, CFH, CFHR1, CFL1, CFP, CHCHD10, CHMP1B, CHMP2A, CHMP2B, CHMP4B, CHORDC1, CHP1, CHPT1, CHURC1, CISD3, CITED2, CKB, CLEC12A, CLEC2B, CLEC2D, CLEC7A, CLIC1, CLIC3, CLK1, CLTA, CLU, CMC1, CMTM6, CNBP, CNIH1, CNIH4, CNOT6L, CNPY2, CNPY3, COA3, COMT, COPS9, CORO1A, CORO1B, COTL1, COX17, COX20, COX5A, COX5B, COX6A1, COX6B1, COX6C, COX7A2, COX7A2L, COX7B, COX7C, COX8A, COXFA4, CPB2, CPPED1, CPVL, CREBRF, CREG1, CREM, CSF1R, CSGALNACT2, CSK, CSNK2B, CSRNP1, CST3, CST7, CSTA, CSTB, CTLA4, CTNNB1, CTSB, CTSC, CTSD, CTSH, CTSL, CTSS, CTSW, CTSZ, CUTA, CUX1, CXCL16, CXCL2, CXCL8, CXCR4, CYB5A, CYBA, CYBB, CYC1, CYCS, CYP2D6, CYP2E1, CYP3A7, CYRIA, CYRIB, CYTIP, DAD1, DAZAP2, DBI, DBNL, DCP2, DCXR, DDIT3, DDIT4, DDT, DDX21, DDX24, DECR1, DEDD2, DENND10, DHRS7, DMXL2, DNAJA1, DNAJB1, DNPH1, DOCK2, DOCK8, DOK2, DPP7, DRAP1, DSTN, DUSP1, DUSP2, DUSP4, DUSP6, DYNLL1, DYNLRB1, DYNLT1, EBP, ECH1, ECHS1, ECI1, ECI2, EDF1, EEF1A1, EEF1B2, EEF1D, EEF2, EFHD2, EHBP1L1, EHD1, EID1, EIF1AX, EIF1B, EIF2S3, EIF3A, EIF3E, EIF3G, EIF3H, EIF3K, EIF3L, EIF4E, EIF4E2, EIF5A, EIF6, ELF2, ELOB, ELOC, EMILIN2, EMP3, ENO1, ENSA, ENY2, EPCAM, EPHX1, EPN1, EPSTI1, ERGIC1, ERH, ERICH1, ERN1, ERP29, ERP44, ETFB, ETS1, ETS2, EVI2B, EVL, EZR, F10, F2, FABP1, FABP5, FAM107B, FAM110A, FAM177A1, FAU, FCER1G, FCGR2A, FCGR3A, FCGRT, FCN1, FDPS, FEM1C, FGA, FGB, FGFBP2, FGG, FGL1, FGL2, FGR, FKBP1A, FKBP2, FKBP5, FLNA, FMNL1, FOLR2, FOS, FOSB, FOSL2, FOXO3, FOXP1, FPR1, FTCD, FTH1, FTL, FXYD1, G0S2, GADD45A, GADD45B, GADD45G, GADD45GIP1, GALK1, GAMT, GAPDH, GATM, GBP1, GBP2, GBP4, GC, GCH1, GDI2, GGA1, GGH, GGNBP2, GHITM, GLIPR1, GLO1, GLRX, GLRX5, GLS, GLUD1, GLUL, GMFG, GNAI2, GNAS, GNB1, GNB2, GNG2, GNG5, GNLY, GNS, GPC3, GPCPD1, GPNMB, GPR65, GPSM3, GPX4, GRB2, GRHPR, GRINA, GRK2, GRN, GSTA1, GSTK1, GSTO1, GSTP1, GUK1, GYPC, GZMA, GZMB, GZMH, GZMM, H2AJ, H2AX, H2AZ1, H3-3A, HADHA, HADHB, HAGH, HCK, HCLS1, HCST, HEBP2, HECA, HERPUD1, HES4, HIF1A, HIGD2A, HINT1, HLA-B, HLA-C, HLA-DMA, HLA-DMB, HLA-DPA1, HLA-DPB1, HLA-DQA1, HLA-DQB1, HLA-DRA, HLA-DRB1, HLA-E, HM13, HMGB2, HMGN1, HMGN2, HMOX1, HNRNPC, HNRNPH1, HNRNPH3, HNRNPU, HOPX, HPX, HSBP1, HSD17B11, HSD17B6, HSP90AA1, HSP90AB1, HSP90B1, HSPA1A, HSPA1B, HSPA5, HSPA6, HSPA8, HSPB1, HSPD1, HSPE1, HSPH1, ICAM1, ICAM2, IDH3G, IDI1, IER2, IER3, IER5, IER5L, IFI16, IFI27, IFI30, IFI44L, IFI6, IFITM2, IFITM3, IFNG, IFNGR2, IGBP1, IGFBP4, IGSF6, IL10RA, IL1B, IL2RG, IL32, IL7R, INSIG1, INTS6, IQGAP2, IQSEC1, IRAK3, IRF1, IRF8, IRF9, ISCU, ISG15, ISG20, ITGAL, ITGAX, ITGB2, ITIH1, ITIH2, ITIH3, ITM2A, ITM2B, ITSN2, JAK1, JMJD1C, JMJD6, JPT1, JTB, JUNB, JUND, KDELR1, KDELR2, KDM6B, KHK, KLF2, KLF3, KLF4, KLF6, KLRB1, KLRD1, KLRF1, KMT2C, KMT2E, KNG1, KRT18, KRT8, KRTCAP2, KYNU, LACTB, LAMP1, LAMTOR1, LAMTOR2, LAMTOR4, LAMTOR5, LAP3, LAPTM4A, LAPTM5, LBH, LCP1, LCP2, LDHB, LEAP2, LEPROT, LEPROTL1, LGALS1, LGALS3, LGALS4, LGALS9, LGMN, LILRA5, LILRB1, LILRB2, LILRB3, LIMD2, LIMS1, LIPA, LITAF, LMNA, LMO2, LRPAP1, LRRC25, LRRFIP1, LSM2, LSM3, LSM6, LSM7, LSP1, LSR, LST1, LTA4H, LTAP1, LTB, LY9, LY96, LYL1, LYN, LYPD2, LYPLA1, LYSMD2, LYST, LYZ, M6PR, MACROH2A1, MAFB, MAFF, MAP2K3, MAP3K8, MAPK1IP1L, MAPKAPK3, MARCKS, MARCKSL1, MATK, MBD2, MBP, MCL1, MED13L, MEF2C, METRNL, MGAT1, MGMT, MGST1, MGST2, MGST3, MICOS10, MIF, MIS18BP1, MKNK2, MKRN1, MMP24OS, MNDA, MOB1A, MPC1, MPC2, MPEG1, MPST, MRFAP1, MRPL14, MRPL41, MRPL51, MRPL57, MRPS21, MS4A1, MS4A4A, MS4A6A, MS4A7, MSN, MSRB2, MT-CO1, MT-CO2, MT-CO3, MT-CYB, MT-ND1, MT-ND2, MT-ND3, MT-ND4L, MT1E, MT1X, MT2A, MTCH1, MTCH2, MTHFS, MTPN, MTSS1, MX2, MXD1, MYADM, MYCBP2, MYD88, MYDGF, MYL12A, MYL12B, MYL6, MYO1F, MYO1G, MYO9B, MZT2A, MZT2B, NAA20, NAA38, NAAA, NACA, NAGK, NAMPT, NANS, NAP1L1, NASP, NAT8, NCF1, NCF2, NCKAP1L, NCOA4, NCOR2, NDFIP1, NDUFA1, NDUFA11, NDUFA12, NDUFA13, NDUFA2, NDUFA6, NDUFAF3, NDUFB1, NDUFB11, NDUFB2, NDUFB3, NDUFB4, NDUFB5, NDUFB6, NDUFB7, NDUFB8, NDUFB9, NDUFC1, NDUFC2, NDUFS6, NDUFS7, NDUFS8, NDUFV2, NEDD8, NENF, NEU1, NFE2L2, NFKB1, NFKBIA, NFKBID, NFKBIZ, NICOL1, NINJ1, NKG7, NOL7, NOP10, NOP53, NOP58, NOTCH2, NPC2, NPM1, NR3C1, NR4A1, NR4A2, NSD3, NUCKS1, NUCLEOLIN, NUDC, NUMB, NUPR1, OAS1, OAZ1, OAZ2, OCIAD1, ODC1, ORM1, ORM2, OSBPL8, OSER1, OST4, OSTC, OSTF1, OTUD1, OTULIN, P4HB, PABPC1, PABPC4, PAG1, PAK2, PAPSS2, PARK7, PARVG, PAXX, PCBD1, PCBP1, PCGF5, PCMT1, PCSK7, PDCD5, PDCD6IP, PDE4B, PDIA3, PDIA6, PDLIM1, PDLIM5, PDXK, PEBP1, PECAM1, PEG10, PELI1, PER1, PFDN2, PFDN5, PFKFB3, PFKL, PFN1, PGAM1, PGK1, PGLS, PGLYRP2, PGRMC1, PHACTR1, PHB1, PHIP, PHLDA1, PHPT1, PHTF2, PHYH, PIK3AP1, PIK3IP1, PIK3R1, PILRA, PIM1, PIP4K2A, PKM, PKN1, PLAAT4, PLAC8, PLAUR, PLD3, PLEK, PLEKHB2, PLG, PLIN2, PLK3, PMAIP1, PNN, PNPLA8, PNRC2, POLE4, POLR2F, POLR2J, POLR2K, POLR2L, POLR3GL, POMP, POU2F2, PPIA, PPIB, PPIF, PPIG, PPP1CA, PPP1CB, PPP1R15A, PPP1R16A, PPP1R1A, PPP1R2, PPP4C, PPT1, PRDM2, PRDX1, PRDX2, PRDX3, PRDX4, PRDX5, PRDX6, PRELID1, PRF1, PRKCB, PROC, PRR13, PRXL2A, PSAP, PSEN1, PSMA3, PSMA4, PSMA7, PSMB1, PSMB3, PSMB4, PSMB5, PSMC5, PSMD4, PSME1, PSME2, PSMF1, PTBP3, PTGES3, PTGR1, PTMA, PTMS, PTP4A2, PTPN1, PTPN18, PTPN6, PTPN7, PTPRC, PTPRE, PTPRJ, PUF60, PXMP2, PYCARD, QKI, RAB10, RAB11FIP1, RAB31, RAB32, RAB5C, RAB7A, RAB8A, RAB8B, RABAC1, RAC1, RAC2, RACK1, RALGPS2, RAN, RANBP1, RAP1B, RAP2C, RARA, RARRES2, RASGEF1B, RASSF5, RBCK1, RBIS, RBM38, RBM39, RBP4, RBPJ, RBX1, REEP5, REL, RELT, RGCC, RGS1, RGS10, RGS19, RGS2, RHOA, RHOB, RHOC, RHOG, RHOH, RIDA, RILPL2, RIN3, RIOK3, RIPK2, RNASE1, RNASET2, RNF13, RNF130, RNF144B, RNF149, RNF181, RNF19A, RNF19B, RNH1, RNMT, RNPEP, ROMO1, RORA, RPL10, RPL10A, RPL11, RPL12, RPL13, RPL13A, RPL14, RPL15, RPL18, RPL18A, RPL19, RPL21, RPL22, RPL22L1, RPL23, RPL23A, RPL24, RPL26, RPL27, RPL27A, RPL28, RPL29, RPL3, RPL30, RPL31, RPL32, RPL34, RPL35, RPL35A, RPL36, RPL36A, RPL37, RPL37A, RPL38, RPL39, RPL4, RPL41, RPL5, RPL7, RPL7A, RPL8, RPL9, RPLP0, RPLP1, RPLP2, RPS10, RPS11, RPS12, RPS13, RPS14, RPS15, RPS15A, RPS16, RPS18, RPS19, RPS2, RPS20, RPS21, RPS23, RPS24, RPS25, RPS26, RPS27, RPS27A, RPS27L, RPS28, RPS29, RPS3, RPS3A, RPS4X, RPS4Y1, RPS5, RPS6, RPS7, RPS8, RPS9, RPSA, RRAS, RSL1D1, RSL24D1, RSRP1, RTN3, RTN4, RXRA, RYBP, S100A10, S100A11, S100A16, S100A4, S100A6, S100A9, SAMHD1, SAMSN1, SARAF, SAT1, SAT2, SCCPDH, SCD, SCPEP1, SDC2, SDCBP, SDHC, SEC11A, SEC11C, SEC14L1, SEC61B, SEC61G, SEC62, SELENOH, SELENOK, SELENOP, SELPLG, SEM1, SERBP1, SERF2, SERINC1, SERP1, SERPINA1, SERPINA4, SERPINA5, SERPINA6, SERPINA7, SERPINB1, SERPINB9, SERPINC1, SERPIND1, SERPINF1, SERPING1, SERTAD1, SET, SF1, SF3B6, SFT2D2, SGK1, SH3BGRL, SH3BGRL3, SH3BP2, SHKBP1, SIDT2, SIGLEC10, SIRAL2, SIVA1, SKAP2, SLA, SLBP, SLC11A1, SLC16A3, SLC22A7, SLC25A5, SLC25A6, SLC2A2, SLC2A4RG, SLC2A6, SLC31A2, SLC38A1, SLC38A2, SLC3A2, SLC40A1, SLC43A2, SLC66A3, SLC7A7, SLC8A1, SLCO3A1, SLPI, SMAP2, SMCHD1, SMDT1, SMIM26, SMS, SNAP23, SNF8, SNN, SNRPB, SNRPC, SNRPD1, SNRPD3, SNRPE, SNRPG, SNU13, SNX10, SNX17, SNX18, SNX2, SNX3, SNX6, SOCS1, SOCS3, SOD1, SOD2, SP100, SP110, SPATA13, SPATS2L, SPCS1, SPCS2, SPI1, SPIB, SPN, SPOCK2, SPON2, SPP2, SPTAN1, SQSTM1, SRI, SRP72, SRP9, SRSF2, SRSF5, SRSF7, SRSF9, SSBP1, SSH2, SSR2, SSR3, SSR4, ST13, STARD10, STAT3, STAT4, STAU1, STK10, STK4, STMP1, STX10, STX11, STXBP2, SULT2A1, SUMO1, SUMO2, SUPT4H1, SYNGR2, SYTL3, TACC1, TAF10, TAF1D, TAGLN2, TALDO1, TAMALIN, TANK, TAOK3, TAPBP, TBCA, TBXAS1, TCEA1, TCF25, TCF4, TCF7L2, TCIRG1, TCP1, TECR, TESC, TET2, TF, TGFB1, THEMIS2, TICAM1, TIMM13, TIMP1, TIMP2, TIPARP, TKT, TLE4, TLE5, TLN1, TM4SF4, TM7SF2, TMA7, TMBIM4, TMBIM6, TMCO1, TMED10, TMED2, TMEM123, TMEM14B, TMEM14C, TMEM167A, TMEM176A, TMEM176B, TMEM230, TMEM243, TMEM258, TMEM59, TMOD3, TMPO, TMSB10, TMSB4X, TNF, TNFAIP2, TNFAIP3, TNFRSF13C, TNFRSF14, TNFRSF1B, TNFRSF9, TNFSF10, TNFSF13B, TNRC6B, TOB1, TOMM20, TOMM7, TPI1, TPM3, TPP1, TPT1, TRA2B, TRAM1, TRAPPC1, TRIM38, TSC22D2, TSC22D3, TSPO, TSPYL2, TST, TTR, TUBA1A, TUBA1B, TUBA4A, TUBB, TUBB4B, TWF2, TXN, TXNIP, TXNL4A, TYMP, TYROBP, UBA52, UBALD2, UBB, UBC, UBE2B, UBE2D1, UBE2J1, UBE2L3, UBE2R2, UBE2S, UBL5, UCP2, UGP2, UGT2B4, UNC119, UNC93B1, UQCC2, UQCR10, UQCR11, UQCRB, UQCRC1, UQCRC2, UQCRFS1, UQCRH, UQCRQ, USP3, UXT, VAMP2, VAMP5, VAMP8, VASP, VDAC1, VDAC2, VIM, VMP1, VPS29, VPS35, VPS37B, VSIR, VTN, WAC, WARS1, WAS, WASF2, WDR1, WIPF1, WSB1, WTAP, XAF1, XBP1, XCL1, XCL2, YBX1, YBX3, YME1L1, YPEL3, YPEL5, YWHAB, YWHAZ, ZBTB43, ZBTB7A, ZC3H12A, ZC3HAV1, ZEB2, ZFAND2A, ZFAND5, ZFAND6, ZFP36, ZFP36L1, ZFP36L2, ZNF106, ZNF267, ZNF331, ZNF703, ZNF706, ZNHIT1, ZYX
